Paper: PMC8636640
Gene lists read by software from the paper's tables and supplementary files (Rummagene). Names were converted to human gene symbols, whatever the organism studied; row order is not kept.

Column: 41467_2021_27348_MOESM7_ESM.xlsx-Fig_1a-Unnamed_0
Genes (90): USP44, USP34, USP50, OTUB1, TNFAIP3, OTUD5, USP20, PSMD14, UCHL1, USP13, USP6, PRPF8, OTUD6B, EIF3F, BAP1, USP25, USP39, USP19, MYSM1, OTUD1, UCHL3, YOD1, PSMD7, VCPIP1, USP37, USP32, USP11, USP22, USP15, USP49, MINDY1, USP2, USP12, USP21, USP16, USP18, CYLD, USP17L2, MINDY2, OTULINL, USP5, USP48, JOSD1, OTULIN, OTUD3, USPL1, USP53, ATXN3, STAMBPL1, USP28, ZRANB1, ATXN3L, USP9X, OTUB2, USP4, USP30, USP47, USP24, USP40, USP45, USP1, USP31, USP10, USP42, BRCC3, USP38, JOSD2, MINDY4, MPND, USP33, USP54, OTUD7A, COPS5, USP46, USP36, USP7, MINDY3, OTUD4, USP35, USP27X, EIF3H, USP14, PAN2, USP43, UCHL5, COPS6, USP3, OTUD7B, USP8, STAMBP
